Paper: PMC12222693
Source: Rummagene, which extracts columns of genes from supplementary tables. Genes are given as human symbols even where the study used another organism, and not in the table's order.

Column: 41525_2025_Article_500.nxml-Table_2-Gene
Genes (15): BBS1 CDH23 CHD7 CNGB1 CNGB3 ERCC2 EYS GRN MED12 MERTK OCA2 PDE6B PLA2G5 PRPS1 RAX2

Column: 41525_2025_500_MOESM2_ESM.xlsx-Supplementary_Data_1-Unnamed_4
Genes (66): ABCA4 ANO10 ATM BAP1 BBS1 BBS2 BEST1 BRCA1 BRCA2 BRIP1 CACNA1F CAPN3 CDH23 CDHR1 CEP290 CFTR CHEK2 CLCN1 CLRN1 COL11A1 COL1A1 COL2A1 CRB1 CREBBP DHCR7 DMD DSPP ELN EXT1 EXT2 EYS FBN1 GAA GJB1 HMBS KCNQ1 LDLR MERTK MLH1 MSH2 MSH6 MTM1 MYO7A NF1 NR2E3 OPA1 PALB2 PDE6B POMGNT1 PROM1 PRPH2 PTEN RAD51C RBM8A RHO RPGR RPGRIP1 RS1 SNRNP200 STK11 TYR USH2A VPS13A WDR19 WT1 ZEB2
